Paper: PMC9249316
Source: Rummagene, which extracts columns of genes from supplementary tables. Genes are given as human symbols even where the study used another organism, and not in the table's order.

Column: FEB4-12-1388-s002.xlsx-Supplementary_dataset_2-Kinase
Caption: Dataset S2. KSEA results generated using phosphoproteomic datasets. KSEA was performed on IMR‐32 and KELLY dataset as described in [23]. The z‐score represents the distribution of changes in phosphorylation of substrates for given kinases relative to the distribution of all fold changes. Each row displays a kinase substrate alongside the substrates related to that kinase identified in the phosphoproteomic dataset. The z‐score is colour‐coded as blue (decreased) or red (increased) with asterisks denoting the significance of differences  Click here for additional data file
Genes (329): AAK1 ABL1 ABL2 ACVR1B ACVRL1 AKT1 AKT2 AKT3 ALK ARAF ATM ATR AURKA AURKB AURKC AXL BCKDK BCR BLK BLVRA BMPR1B BMX BRAF BRD4 BRSK1 BRSK2 BTK BUB1 CAMK1 CAMK2A CAMK2B CAMK2D CAMK2G CAMK4 CAMKK1 CAMKK2 CASK CDC42BPA CDC7 CDK1 CDK10 CDK11A CDK12 CDK13 CDK14 CDK16 CDK19 CDK2 CDK20 CDK3 CDK4 CDK5 CDK6 CDK7 CDK8 CDK9 CDKL5 CHEK1 CHEK2 CHUK CILK1 CIT CLK1 CLK2 CLK4 CSF1R CSK CSNK1A1 CSNK1D CSNK1E CSNK1G1 CSNK1G2 CSNK2A1 CSNK2A2 CSNK2B DAPK1 DAPK3 DYRK1A DYRK1B DYRK2 DYRK3 EEF2K EGFR EIF2AK1 EIF2AK2 EIF2AK3 EIF2AK4 EPHA2 EPHA4 EPHB1 EPHB2 ERBB2 ERBB4 FAM20C FER FES FGFR1 FGFR2 FGFR3 FGR FLT1 FLT3 FRK FYN GRK1 GRK2 GRK3 GRK4 GRK5 GRK6 GSK3A GSK3B GTF2F1 HCK HIPK1 HIPK2 IGF1R IKBKB IKBKE ILK INSR IRAK1 IRAK4 ITK JAK1 JAK2 JAK3 KDR KIT KSR2 LATS1 LATS2 LCK LIMK1 LIMK2 LMTK2 LRRK1 LRRK2 LYN MAP2K1 MAP2K2 MAP2K3 MAP2K4 MAP2K5 MAP2K6 MAP2K7 MAP3K1 MAP3K10 MAP3K11 MAP3K12 MAP3K14 MAP3K2 MAP3K20 MAP3K3 MAP3K5 MAP3K6 MAP3K7 MAP3K8 MAP4K1 MAP4K3 MAP4K4 MAP4K5 MAPK1 MAPK10 MAPK11 MAPK12 MAPK13 MAPK14 MAPK15 MAPK3 MAPK6 MAPK7 MAPK8 MAPK9 MAPKAPK2 MAPKAPK5 MARK1 MARK2 MARK3 MARK4 MATK MELK MERTK MET MKNK1 MKNK2 MOS MST1R MTOR MYLK MYLK2 MYO3A NEK1 NEK11 NEK2 NEK6 NEK7 NEK9 NLK NME1 NME2 NTRK1 NTRK2 NUAK1 OXSR1 PAK1 PAK2 PAK3 PAK4 PAK5 PAK6 PASK PBK PDGFRA PDGFRB PDK1 PDK2 PDK3 PDK4 PDPK1 PGK1 PHKG1 PIK3CA PIK3CB PIK3CG PIM1 PIM2 PIM3 PINK1 PKDCC PKM PKMYT1 PKN1 PKN2 PKN3 PLK1 PLK2 PLK3 PLK4 PNCK PRKAA1 PRKAA2 PRKACA PRKACB PRKCA PRKCB PRKCD PRKCE PRKCG PRKCH PRKCI PRKCQ PRKCZ PRKD1 PRKD2 PRKD3 PRKDC PRKG1 PRKG2 PRKX PTK2 PTK2B PTK6 RAF1 RET RIPK1 RIPK2 RIPK3 ROCK1 ROCK2 RPS6KA1 RPS6KA2 RPS6KA3 RPS6KA4 RPS6KA5 RPS6KB1 RPS6KB2 SGK1 SGK3 SIK1 SIK2 SIK3 SMG1 SRC SRPK1 SRPK2 STK10 STK11 STK16 STK24 STK25 STK26 STK3 STK38 STK38L STK39 STK4 SYK TAF1 TBK1 TEC TEK TGFBR1 TGFBR2 TGM2 TLK1 TLK2 TNK2 TNNI3K TP53RK TRPM7 TTBK1 TTBK2 TTK TXK TYK2 UHMK1 ULK1 ULK2 ULK3 VRK1 VRK2 WEE1 WNK1 WNK2 WNK3 WNK4 YES1 ZAP70
